Paper: PMC4019933
Gene lists read by software from the paper's tables and supplementary files (Rummagene). Names were converted to human gene symbols, whatever the organism studied; row order is not kept.

Column: v1.xml-Table_1-Target
Genes (9): TGFB1 PTEN TSLP DSG1 FLG CCL26 CRLF2 POSTN TGFBR2
